Source: Rummagene, which extracts columns of genes from supplementary tables. Genes are given as human symbols even where the study used another organism, and not in the table's order.

Genes (807): MMRN2, S100A11, THRSP, SDR42E1, CCDC69, ERF, ZNF311, TSEN15, CHRNA10, TEX26, SLC19A3, SEMA6A, ATOH8, SLC12A7, FABP4, CDON, VPS9D1, ZBTB24, RBM45, SMG1, APIP, LIMS2, PPP1R1B, ABCC5, RAP1B, RHOBTB1, PLBD1, GALNT15, ADIPOQ, JUND, EFEMP1, WWC3, MALSU1, CLIC4, RAPGEF5, ADORA1, SPRYD7, SREBF1, SAMD4B, VPS39, MAPK1IP1L, NES, NEK7, ADCY5, MYADM, ZBTB25, DLGAP4, MUL1, FBXO36, RBPMS, ITGB1BP2, APTX, GALT, LGALSL, DCHS1, SMPDL3A, SLC20A1, KIF4A, FAM217B, ATP1B4, RRAD, GAS2L1, PSMD9, LVRN, MAP3K14, CIDEC, DPP8, ATP2B1, NUDT2, RDH14, RANGAP1, METTL21C, TP53INP2, NOL12, LOXL4, MAL2, SLC25A42, ABHD1, RASAL2, RAB3IP, HSP90B1, CIPC, MYC, ACTN1, TMSB15B, NT5C3A, SERPINB1, GEM, TNK2, PCK2, ELAC1, RYBP, MFAP5, EFR3A, KCTD21, TMC8, UNC5B, ID4, LIPA, TRARG1, IFIT3, EXTL2, SEC22C, SDC4, DSG4, GPR153, ZACN, WASF2, ACSS3, MX2, GABARAPL1, MYLK4, OTUD6B, RFT1, GOLGA7B, CSF1, PLXNA4, RRAS, ARHGAP24, WDR17, SYTL2, FOXO3, NR4A3, AUTS2, OXSM, TEF, IFT140, SAFB2, FAT4, RCBTB2, URI1, POPDC3, SRSF5, GPAT3, ARMC6, BMP2, MAP3K20, TTC33, CAV3, YTHDC2, SNTB1, CSRNP1, ANKRD10, AGPAT1, TGFBR3, SIK2, CSRP1, CCDC117, KCTD18, PDGFA, KBTBD2, SPX, FAT1, MYLK, MLYCD, FUBP1, TACO1, ORMDL3, RILPL1, DSTN, SLC7A8, TRIM63, KCNK13, SPTBN1, TRIM23, ACTG2, SIK1, LTBP3, HPCAL1, GGA2, LAMB1, RBM14, SCN4B, CACNA1E, RUNX1, ZNF827, GNAI1, ABCA9, PNPLA6, PTP4A3, BMPR1B, HDDC3, PPP3CA, RIOX1, MEIS1, ELOVL5, RTN4RL1, SMG9, ZFYVE21, SIRT3, METRNL, SERINC2, PTPN9, IFITM1, TNC, LTBP1, INTS3, RSAD2, PDLIM4, PNRC1, ZNF518A, CANT1, CALR, F3, ZNF362, CYGB, NUPR1, PRR5L, PPP2R1B, AHDC1, UCMA, GFPT2, CENPU, RPS6KA1, GLCE, HMGCR, TMEM14A, B3GALNT2, NARF, NFYB, YJU2, CDC42EP1, SMC1A, ADAMTS10, LHCGR, AMACR, GDF11, TMEM204, NHERF2, RFLNB, COL8A1, RMND1, MSS51, TMC6, PDE1B, ZNF215, TENM4, BHLHE41, PCF11, PTPN14, CDAN1, DDIT4L, ABHD11, HSPA4, MIDN, TSC22D1, ZNF614, BMF, LCN1, CORO1C, OXT, EXD1, SLC16A2, CDK2AP2, CRISP3, CSF1R, TMT1A, CHI3L1, ANXA5, PSMF1, PLEKHG1, ELN, CHORDC1, CYP2B6, ZNF385C, DBT, ZNF646, DNAJB1, TUBB6, CCNG2, AMOTL1, NPC1, MAN2A1, ELOVL6, FBXO10, CLU, SRD5A1, PI15, HEG1, TIMP2, SLC2A4, CAMSAP2, ANGEL1, PIK3C2B, HSP90AB1, SYNC, ITIH4, RIOX2, PATZ1, CDCA7L, FBXW7, CYTH1, ZNF385B, MYH2, SLC11A1, ARMCX1, RCAN1, HP, RAPGEF3, HEYL, PITX2, NTN4, IL6R, SPINT2, ABHD10, LTBP2, SPATA7, HSPH1, GREB1, THUMPD2, ADAMTS4, PPARD, H1-10, NANOS1, ID1, SLC25A33, KANK1, CHP1, SIRPA, SLC6A2, FGF1, VMA12, GPIHBP1, SLC25A5, SELENBP1, TMED6, CEP19, TATDN3, MSRB2, TEK, GDI1, ZNF22, PLOD3, CLDN5, OSBPL11, PCYOX1, PPP1R3C, CSRP2, G6PD, ISG15, ADAMTSL3, TRIB1, THBS1, GADD45G, SNED1, LRP4, LPIN1, ENSA, COL12A1, HDHD2, CATSPER4, TFE3, GLIPR2, ACTN4, VWA7, HIF3A, NUP37, COQ10B, FAM229B, XG, ABRA, PVR, MEGF9, CREB5, SERPINE1, SLC29A3, ACOX2, KIAA1143, PTGIS, EXT2, MSTN, SLC25A34, SQOR, NAPRT, ADARB1, CD163, OR51E1, S100G, KLF6, PPP1R3D, RBP4, ZNF367, EEF1A1, NNAT, RGS2, HEATR5B, CSGALNACT2, PLSCR4, MPLKIP, COL4A2, CORO2B, DNASE1L1, RASGRP2, SLC1A5, STMN1, MCL1, CARHSP1, GDPD5, NFE2L2, GPM6B, ELL2, AGT, CKS2, SCD, PFKP, BANP, DNAJA1, NPR3, MYO1E, KLHL30, PLIN1, AKAP6, GNA12, CNN2, HERC3, DBP, TSNAX, APOE, SEC14L1, HAUS4, RHOC, RWDD3, TPM2, MGST1, ITGA5, CCL19, TUBGCP3, GPX3, SMAD1, AGA, ELF4, C2CD5, KRR1, PYGL, TSPAN33, ZNF774, ITGA7, PPARGC1A, TRIM68, ANKRD37, CYLD, SOX18, RBM4, EYA1, SGPL1, CAVIN4, CNTFR, ARID5B, TBX3, EFHD1, HYOU1, TTC9, RNF150, FER1L5, MDFI, APOBEC2, ARRDC4, GTPBP10, KLB, AGO2, DMPK, GPAT2, COG2, DEDD2, TYMS, ART1, SLC43A2, ATCAY, DCXR, DENND5A, RAPH1, OTUD1, AIF1L, CRIP1, PLAAT1, NOL8, AQP4, IL32, ATF3, MAT2A, ZFAT, ENG, TINAGL1, UBE2D1, MTUS2, NOAZFP, ME2, CYB5D1, HMOX1, INTS6, ARSG, RPUSD2, PCOLCE2, JMJD6, NFKBIA, PTBP1, DAAM2, ANXA2, HSPA5, RIGI, ITFG2, ALG1, IL27RA, TERF1, PEG3, HDDC2, TM7SF3, LGI4, ZNF304, MOGS, HSPB8, AKT2, PKIB, PRICKLE1, RAC3, TP53I3, GAS6, FSTL3, ADAM9, MSN, ADIG, NOS3, NDRG1, GPD2, CD81, SEC31A, MYH7B, PGF, PTGR3, TET2, WDR5B, MYH3, USP54, WRNIP1, USP2, MFAP4, CHD1L, THNSL2, TF, OTUD7B, IL4R, FAM222A, PTPRF, GABPB2, AGO4, EGFR, TNRC6A, SGCG, ARPP21, SNX10, TUFT1, B3GNT5, TSHZ2, DDX5, PACSIN2, NHSL2, UBE2E2, CCRL2, MRPS6, CLPX, MNT, DNAJB4, ATP1A4, HMGCLL1, TPM4, ATP13A3, LYPLAL1, CD320, DTNBP1, TAGLN2, ACSM1, DOK4, FOSL2, BBS10, MAGEF1, CRYL1, DUSP26, PMP22, CYB5D2, CBFA2T3, MIX23, MYRIP, ANKRD52, DENND10, ARID5A, HEATR4, VIM, BCOR, ZFP36, PPP1R3B, VPS33A, PODXL, CNN3, C4A, RBM38, LYSMD4, SERPINH1, RTP3, TGFB3, AUNIP, CYBRD1, THBS2, RET, TNFSF10, ZNF287, ATF5, ETAA1, MYRFL, ABCG1, NID1, ATP7A, KBTBD12, CCDC8, MX1, YBX2, HECW2, IP6K3, XPO1, IFI44, EZR, ATXN1, MTMR11, EFHD2, ROCK2, CRACD, CCN2, FOXO1, STIP1, DOK5, USP50, CNN1, RFX1, PNPO, ISCU, PABPC1, ANXA3, IQGAP1, PODN, ZBTB46, GHDC, RTL5, FLNA, YIPF7, LOX, EEPD1, HNRNPA3, RNF125, CLN6, P4HA3, DDAH2, ZBED5, KCNK3, LRRC8A, MALL, COL4A1, CLIC2, NUMBL, AKAP7, SLC25A14, THY1, ACVRL1, ENPP1, ZFP64, UST, ST3GAL6, CEMIP2, BCL2L1, IL15RA, PI4K2B, TACC1, RAD54B, GPRASP1, ZNF652, MOCOS, UBLCP1, ITGA9, MGP, CREM, ARHGEF3, CLIC1, RBPMS2, PALM, ERFE, MLH3, PKP4, EMP1, SH2D3C, CEP20, CIRBP, FGL2, USP38, PREB, BCORL1, ANGPTL1, RUFY1, SLC25A25, LONP2, FANCE, FBLN5, MCAM, CAMK2A, SLC16A1, PIK3R3, CSNK1D, KY, CRTC1, IMPA2, LCAT, ACTA2, SFXN4, CHRDL2, PPIP5K1, SIGLEC10, PSPC1, LASP1, OPTN, CCDC3, FSD2, DYNLL1, RGS14, ABHD12B, SLC10A1, ZBTB40, HACD1, CYP2U1, PTGER3, SERTAD3, DGAT2, RNASEH2A, MT1A, RBM3, CACNG6, NUP50, S100A10, SYNJ2, RCN2, MYOC, PLEKHF1, SHISA2, NREP, FCSK, UBA7, HNRNPA2B1, MEDAG, ZNF784, DCAF17, LRRC20, FAM25A, FLCN, FBXL4, IGF2R, TLE3, GLUL, ARHGAP23, TMEM131, CCDC180, SRPK3, CCL28, PHTF2, GLI4, RHOF, PNMT, SNAI2, KLHL21, CKB, ARHGEF9, RCN1, TEX2, ZNF770, PRR16, TET1, MYADML2, B3GNT6, ADIRF, TKT, CLIC5, EWSR1, CALM2, HIP1R, FASN, HJV, ZNF572, SH3RF2, NCEH1, KCNMB4, PPARG, DAPK3, HSPA1A, TAGLN, PLA1A, ADM, FSBP, ASB4, LEP, MAPK15, RAB31, COBLL1, SEPSECS, MTMR9, UNG, FBXO25, CYP1B1, MYOT, EMILIN2, CNTN1, YWHAH, POPDC1
Column: 12864_2024_11066_MOESM1_ESM.xlsx-Supl_3-Table_S3_List_of_differentially_expressed_genes_DEG_obtained_in_contrast_Bulls_vs_Steers

Genes (13): PNRC1, VPS13D, PRPF19, CTSC, YWHAH, EPAS1, ASB4, HMGA1, MYL6B, LGALSL, TBCD, KPNA3, KLHL40
Column: 12864_2024_11066_MOESM1_ESM.xlsx-Supl_4-Table_S4_List_of_genes_identified_as_hubgenes_in_CeTF_analysis_obtained_in_contrast_between_Bulls_vs_Steers

Genes (14): CPT2, PPARA, MYOG, MTOR, LPL, MYH1, ACACA, SCD, PPARG, MYOD1, MYH2, FABP4, ACOX1, FASN
Column: 12864_2024_11066_MOESM1_ESM.xlsx-Supl_9-Table_S9_Comparison_data_of_RNA_sequencing_and_qPCR_described_by_Santiago_et_al_3_to_validate_DEGS

Genes (106): PLIN1, CSF1R, ADCY5, PYGL, PRPF19, CTSC, COL4A1, GNAI1, ITGA7, AGT, TFE3, THBS2, FABP4, RET, SCD, PPARGC1A, NFKBIA, ADIPOQ, COL4A2, CREB5, PDGFA, MCL1, BCL2L1, ATP1B4, CLDN5, PTPRF, PPP1R3C, PNRC1, VPS13D, ISG15, FGL2, RAPGEF3, SREBF1, PTGER3, KLHL40, RPS6KA1, FLCN, TEK, MYL6B, POPDC1, OXT, RBM4, PTBP1, IL4R, RIOX1, EPAS1, PPP1R3B, YWHAH, TNC, ATP1A4, PPP2R1B, MSTN, CSF1, MEDAG, HSP90AB1, EGFR, FOXO3, HSP90B1, ASB4, ROCK2, PFKP, S100A10, MYC, RAP1B, SLC2A4, ADORA1, HMGCR, PPARG, POPDC3, THBS1, KPNA3, FGF1, SMAD1, IL6R, MYOC, ZFP36, LEP, CALM2, TBCD, RRAS, AKT2, ITGA5, PIK3R3, CAV3, MLYCD, PGF, PCK2, CLIC1, GFPT2, GDI1, ADIG, FOXO1, FASN, LAMB1, FBXW7, CAMK2A, HMGA1, LHCGR, RAC3, PPP1R3D, CIDEC, ITGA9, PPP3CA, LGALSL, ATP2B1, NOS3
Column: 12864_2024_11066_MOESM1_ESM.xlsx-Supl_10-Tables_S10_Correlation_matrix_P-values_of_the_hub_genes_and_DEG_with_phenotypic_traits; 12864_2024_11066_MOESM1_ESM.xlsx-Supl_11-Tables_S11_Correlation_matrix_R2_values_of_the_hub_genes_and_DEG_with_phenotypic_traits; 12864_2024_11066_MOESM1_ESM.xlsx-Supl_12-Tables_S12_Correlation_matrix_P-values_of_hubs_genes_with_DEG

Genes (93): RRAS, NOS3, COL4A1, ITGA7, FOXO3, PGF, ATP1B4, CSF1R, SLC2A4, MEDAG, RPS6KA1, LEP, NFKBIA, CAMK2A, SCD, RAP1B, ATP1A4, CREB5, TEK, ZFP36, IL4R, POPDC3, S100A10, RAPGEF3, RAC3, PPP1R3C, CLIC1, AKT2, FABP4, ADIG, ADCY5, PYGL, CLDN5, SREBF1, COL4A2, FGL2, PPP2R1B, PTBP1, IL6R, EGFR, BCL2L1, MLYCD, PTGER3, AGT, MYC, FGF1, HSP90AB1, SMAD1, TFE3, THBS1, RBM4, PPP3CA, TNC, CAV3, PLIN1, ATP2B1, PPARGC1A, GNAI1, RIOX1, LAMB1, OXT, PTPRF, ADORA1, PCK2, PDGFA, THBS2, ROCK2, FOXO1, ISG15, FLCN, HSP90B1, ITGA5, GFPT2, MYOC, PFKP, LHCGR, CIDEC, PPP1R3B, MSTN, GDI1, RET, ADIPOQ, HMGCR, PPP1R3D, FASN, POPDC1, MCL1, CSF1, PIK3R3, ITGA9, FBXW7, CALM2, PPARG
Column: 12864_2024_11066_MOESM1_ESM.xlsx-Supl_13-Tables_S13_Correlation_matrix_R2_values_of_the_hub_genes_with_DEG

Genes (816): ZNF311, PIK3C2B, HMGA1, ABCC5, FBXO36, USP54, DEDD2, DENND10, GNA12, CAVIN4, RBPMS, DSG4, PCOLCE2, ZBTB40, NUP37, CREB5, FSD2, KCNMB4, TMC8, RHOBTB1, IGF2R, COL8A1, HYOU1, FCSK, XG, GABARAPL1, EMP1, NFYB, LGALSL, MCAM, DTNBP1, SLC19A3, SIK2, CYLD, ME2, OPTN, PLA1A, LRP4, ITGA9, STMN1, ARHGAP23, SREBF1, DENND5A, PTGIS, HPCAL1, ZFYVE21, ADM, UBE2E2, PPP1R3D, HACD1, TTC33, WWC3, ATCAY, PNRC1, PRR5L, FBLN5, PDLIM4, DLGAP4, FAM222A, PPP2R1B, DBP, AKAP6, FOXO1, RAB31, TAGLN, PEG3, TNFSF10, HP, ITGB1BP2, ZNF784, MAL2, WASF2, RBM3, FUBP1, MOGS, ADAMTS4, EXT2, PHTF2, MYRIP, DAPK3, ACSS3, PTPN9, HIF3A, CCDC117, VMA12, SPTBN1, COL12A1, CAMK2A, SIRPA, TMC6, ADIG, RUNX1, OTUD1, ENPP1, CYBRD1, DDIT4L, GLIPR2, CDAN1, CD320, NTN4, IQGAP1, CDCA7L, ATP1B4, ATP13A3, RUFY1, LEP, ARHGEF3, PNPO, MAN2A1, CLIC2, KBTBD2, SLC25A14, NCEH1, MAPK15, GPR153, PRICKLE1, PODN, WDR17, PREB, GPIHBP1, EGFR, MPLKIP, RIGI, TSC22D1, GLI4, MAPK1IP1L, UST, ISG15, RANGAP1, SLC16A1, ZNF827, CHRNA10, CSGALNACT2, CANT1, SEC31A, HMOX1, AGO4, TNC, ID1, SLC10A1, ABHD11, PTGER3, MSN, CRISP3, PLIN1, JUND, B3GNT6, HSPA5, HSPB8, SLC25A33, FLNA, RSAD2, CYP2B6, CENPU, MYLK4, SLC11A1, DPP8, PKP4, PCF11, OTUD7B, FAM217B, LOXL4, TMEM14A, ZBTB46, KRR1, PATZ1, RGS14, RNF150, HNRNPA3, GAS2L1, IL32, SLC43A2, EFHD2, CRACD, GTPBP10, ACTN1, FGL2, ELAC1, HSPA4, CCDC3, TRARG1, ARHGEF9, SERPINB1, MYRFL, RET, GALT, SYNC, GDPD5, KIAA1143, GLUL, SEC14L1, TEK, FBXO10, PMP22, MGP, PPP1R3C, AKAP7, OTUD6B, IL4R, RCN2, USP38, CSNK1D, CLIC1, CHORDC1, CNN1, YTHDC2, PI15, RCBTB2, SDC4, HMGCR, NNAT, KCNK13, ITIH4, PPP1R3B, RCN1, CSRNP1, GLCE, SIGLEC10, TSHZ2, THY1, VPS9D1, MALL, POPDC3, FBXW7, PRR16, THBS2, CAV3, TYMS, SLC7A8, MYLK, MYH7B, GFPT2, TMED6, PLBD1, ABHD12B, SOX18, HEATR5B, ANKRD10, MEDAG, PGF, SLC20A1, TGFBR3, TUBGCP3, NANOS1, NREP, SPINT2, MTMR11, TM7SF3, RAPGEF3, THBS1, TP53INP2, DOK4, ANKRD37, MAP3K20, ERF, GABPB2, SRSF5, EWSR1, SNAI2, MAT2A, TNK2, ATP2B1, BMPR1B, FAM25A, TBX3, RBM45, ZNF614, FSBP, NOL8, GPRASP1, CLN6, ABHD1, HDDC2, MTMR9, NHERF2, GHDC, SYTL2, NID1, PPARG, MGST1, UCMA, LCN1, PALM, CYGB, ACTG2, LAMB1, MSS51, ABCA9, SFXN4, AGO2, MLH3, DCAF17, PRPF19, FASN, SRD5A1, ACSM1, FGF1, COQ10B, TEF, TRIB1, G6PD, ARID5A, ATP7A, BCORL1, PLOD3, CHI3L1, MIX23, EMILIN2, NUP50, LOX, CKB, TBCD, ZFAT, SERTAD3, METRNL, ARPP21, NOAZFP, DUSP26, EYA1, SLC25A34, ANGPTL1, EZR, CIDEC, CCL28, PYGL, TPM2, SDR42E1, POPDC1, SLC12A7, LRRC8A, METTL21C, ATOH8, YJU2, RFLNB, PTGR3, APOBEC2, ATF3, ELN, ZFP64, PACSIN2, BANP, CSRP1, MFAP5, CBFA2T3, GGA2, PABPC1, PDGFA, PPIP5K1, AIF1L, PKIB, ZFP36, SQOR, OXT, CACNA1E, DMPK, TF, LIPA, SH3RF2, PCYOX1, AKT2, COBLL1, ACTN4, SLC29A3, FBXL4, F3, ITGA7, RGS2, CDK2AP2, HEG1, AQP4, MTUS2, CAMSAP2, PITX2, RBPMS2, ID4, BBS10, SLC25A42, LPIN1, STIP1, CCL19, ATP1A4, CYTH1, PSPC1, SERPINH1, CCDC69, IMPA2, AGPAT1, TSPAN33, PNPLA6, MT1A, CNTN1, LYPLAL1, ETAA1, ZACN, GDF11, ADORA1, SGCG, EXTL2, LIMS2, SMG9, PLEKHF1, NDRG1, ADIRF, ADAMTS10, ANKRD52, YWHAH, KLHL30, TLE3, PODXL, SH2D3C, INTS3, IFI44, SEC22C, DSTN, ADARB1, ZNF287, AUTS2, CORO1C, AGA, RIOX1, LTBP2, H1-10, ZNF572, COL4A1, LCAT, SERINC2, ZNF770, NR4A3, ANGEL1, CLU, ANXA3, PSMD9, HMGCLL1, VPS33A, AUNIP, CDC42EP1, LVRN, CNTFR, IFITM1, INTS6, THNSL2, CD163, EEF1A1, CKS2, TRIM63, MALSU1, RILPL1, PPARGC1A, TENM4, ANXA2, NES, KY, SCD, CEMIP2, CCDC8, JMJD6, MX1, RCAN1, ELL2, ZNF22, FAM229B, MRPS6, ATF5, NUMBL, MIDN, HSPA1A, FOSL2, ZNF385B, FABP4, OXSM, ACOX2, MYH2, RFT1, CYB5D1, RYBP, FSTL3, TUBB6, TACO1, COL4A2, ACTA2, MYC, YBX2, WDR5B, FER1L5, TGFB3, RHOC, NUPR1, UNG, ZNF646, CYP1B1, SLC16A2, SIK1, TSEN15, URI1, VPS13D, TRIM23, EFR3A, KCNK3, CCN2, MCL1, AMACR, MYH3, HSP90B1, ISCU, CEP20, ARSG, RAPGEF5, CHP1, CCDC180, ST3GAL6, FAT4, ORMDL3, SAMD4B, RWDD3, MSTN, SERPINE1, TAGLN2, KPNA3, MDFI, NOL12, IFT140, MYOT, NPC1, ROCK2, CORO2B, LHCGR, SCN4B, PTBP1, RASGRP2, UBA7, TP53I3, MYOC, PPP1R1B, ARID5B, GDI1, MAGEF1, NARF, CSF1R, LTBP3, RAC3, SMAD1, RTP3, MFAP4, TERF1, ART1, KLF6, PSMF1, ELF4, LASP1, ELOVL5, RFX1, XPO1, SHISA2, APTX, NAPRT, HJV, IL27RA, ZNF362, VIM, GALNT15, SMG1, VPS39, TSNAX, SLC25A25, SPATA7, MLYCD, HECW2, RAP1B, VWA7, KIF4A, HDHD2, CALM2, SGPL1, ADAMTSL3, ABCG1, IL6R, CRTC1, RTL5, CRYL1, MAP3K14, DNAJA1, NOS3, SMPDL3A, MSRB2, ATXN1, RNASEH2A, RBM4, TPM4, CSRP2, ARMC6, HEATR4, MMRN2, NEK7, HSPH1, CARHSP1, ADIPOQ, KCTD21, ZNF774, KLHL40, TMSB15B, CD81, RAPH1, GPAT3, HIP1R, MUL1, TNRC6A, RPS6KA1, GPX3, SYNJ2, APIP, DNASE1L1, DDX5, ACVRL1, IFIT3, CRIP1, CALR, TMEM204, THUMPD2, YIPF7, PLAAT1, PPP3CA, PIK3R3, DNAJB4, CACNG6, AMOTL1, SEMA6A, PNMT, PVR, ENSA, B3GALNT2, ENG, DCXR, RASAL2, GREB1, SPRYD7, RAD54B, RNF125, TKT, MYADML2, CSF1, CHRDL2, SMC1A, MEIS1, ZNF652, SPX, CHD1L, NT5C3A, AHDC1, CEP19, NPR3, S100G, TUFT1, EEPD1, EXD1, CLIC5, MNT, TINAGL1, DOK5, UNC5B, OSBPL11, C2CD5, ZNF385C, AGT, LRRC20, LYSMD4, ZBTB25, S100A11, BCL2L1, P4HA3, CLDN5, PLSCR4, TACC1, EPAS1, BMF, DCHS1, MYL6B, ZBTB24, RBM38, MYADM, NFKBIA, PTPRF, RIOX2, GOLGA7B, FLCN, CLPX, ABHD10, GPM6B, PI4K2B, DDAH2, TEX26, UBLCP1, APOE, SELENBP1, SLC6A2, TFE3, ARMCX1, BMP2, TTC9, FAT1, CIPC, SNTB1, LONP2, COG2, CATSPER4, HNRNPA2B1, HAUS4, TIMP2, RAB3IP, C4A, CYB5D2, GPAT2, PFKP, NFE2L2, NUDT2, IL15RA, TMEM131, RDH14, B3GNT5, KANK1, ZNF367, ARHGAP24, CTSC, DGAT2, FOXO3, SEPSECS, OR51E1, ZNF215, ABRA, LGI4, DYNLL1, SNED1, PTPN14, ZBED5, NHSL2, GNAI1, ZNF518A, RRAS, EFEMP1, TMT1A, PLXNA4, KCTD18, MYO1E, FANCE, WRNIP1, HSP90AB1, CLIC4, CREM, ANXA5, PDE1B, CDON, DBT, SLC1A5, ITFG2, ITGA5, ERFE, RMND1, RRAD, CNN2, PCK2, ZNF304, RPUSD2, GADD45G, ELOVL6, TATDN3, KBTBD12, ALG1, BHLHE41, GAS6, PPARD, RHOF, ASB4, RBM14, SLC25A5, FBXO25, ARRDC4, RBP4, LTBP1, KLHL21, MEGF9, ADCY5, ADAM9, CIRBP, SLC2A4, SAFB2, PTP4A3, S100A10, TET1, USP2, SIRT3, CCRL2, DNAJB1, GEM, GPD2, TEX2, MX2, TRIM68, SNX10, MOCOS, THRSP, TET2, USP50, HERC3, PLEKHG1, CNN3, EFHD1, SRPK3, DAAM2, BCOR, CYP2U1, KLB, HEYL, HDDC3, IP6K3, RTN4RL1, CCNG2, UBE2D1
Column: 12864_2024_11066_MOESM1_ESM.xlsx-Planilha1-Gene

Paper: PMC11616301
